Paper: PMC9701688
Gene lists read by software from the paper's tables and supplementary files (Rummagene). Names were converted to human gene symbols, whatever the organism studied; row order is not kept.

Column: 41598_2022_24130_MOESM1_ESM.docx-1-Supplementary_table_2_CHIP_related_variants_characteristics_4
Caption: A cohort of **1**  Supplementary Information
Genes (8): ASXL1 DNMT3A JAK2 KDM6A NF1 NOTCH1 TET2 TP53
